Paper: PMC12721125 (part 111 of 164)
Source: Rummagene, which extracts columns of genes from supplementary tables. Genes are given as human symbols even where the study used another organism, and not in the table's order.

Column: peerj-13-20467-s006.xlsx-c5_go_v2023_2_Hs_symbols-Unnamed_447
Genes (392): MFHAS1, FBXO43, FCGR2B, MAP3K13, MYO7A, SEMA3A, DYRK2, PYCARD, GPR55, UBE2O, PCGF5, MCRS1, XK, STK4, ITGA6, NME4, HMGB1, STMN3, IL37, IL6, DPF1, HSPA9, TBC1D12, GOT1, SLC12A1, PRM2, RNF150, FNBP1L, DEFB4A, OR2B8, EEF1G, LAMP3, MARCHF1, SLIT2, KLHL41, SLC6A1, TMEM53, DEFB116, FSCB, RBM8A, EPHB2, SLC22A13, PTGER4, IL2, RAD9A, KHSRP, FGF6, SCMH1, ESR1, INTS11, ERMAP, RAP1GDS1, GUCY2F, ENOSF1, GSTM1, PTAFR, GADD45G, MAPT, PICALM, SH3RF1, NEFL, SNX3, GABRB3, PHB2, LRRC8A, SUCLA2, ISG15, HBEGF, ITGA7, PSMB6, PLEKHA3, SCN10A, LHX2, MTRR, TSC1, RAB11A, WNK1, MAP3K7, FOXA1, RARB, OR8B12, TIRAP, ZDHHC2, PKD2, GOPC, STK26, EMX1, HINFP, SPART, SYAP1, HSFY1, KCNA10, PLXNC1, SYNPO2, TUBB2B, SCN3B, OR5D18, TARM1, H2AX, WNT7B, PLA2G6, SLC25A36, SLF2, THBS1, NR1H3, LOXL4, MT1M, HS3ST6, FKBP1B, SLC15A2, PI16, RPS3, SHB, OR2B2, PRTN3, EGF, PROX1, KIF6, TPCN2, PARP6, MAP2K5, MORC3, UBL5, NAA16, SOS1, FGF9, TGS1, LAMP1, KCNAB1, KIF5A, NAIP, NEDD9, SYMPK, ZNF606, TANK, KRTAP4-11, SGK1, STARD5, SEMA3B, PSME1, SOX17, SVIP, GRHL3, NTF4, MESP2, SLC30A7, MCOLN3, IFNB1, FEM1B, PLA2G12A, TRIM31, SMARCD1, GPRASP1, FOXO3, XRCC3, IGF2, EVI5L, PVR, TEX15, PPP1R11, EMP2, LIG3, PPP3CA, RIPK1, HEY2, TRIM46, KCTD19, OSBPL3, SPATA19, HEPACAM, NPTX1, RBL2, SLC2A1, NPPB, OXTR, UTRN, EREG, KAT2B, GAB2, TOX, MCUB, IGF1, MCOLN2, GDI1, NEK11, PAX2, SERPINF2, KCNS1, INPP5K, MYL1, PARP4, SLC26A9, FOXC1, IFT27, PNOC, EXOSC4, EFNA1, DCTN3, FXYD2, SYNPO, SLCO2B1, HRAS, KIF23, LYPD3, STOML1, MOB2, IRAK4, MMUT, DDX10, PGM2, MYOCD, PTTG1, IFI6, MED18, EMD, SETD6, PIK3R1, MALT1, SPEF2, PTCD2, JAG2, TRAFD1, MTG1, SLC30A2, TICAM1, PIK3C2G, S100A10, MDK, METRN, TEK, RBP4, HSPA1A, OR9I1, HNF1B, RRP8, TAGLN2, DTNBP1, GNPDA1, IL12B, DNAJC15, PAQR7, HAUS2, PACSIN2, CYP19A1, SIRT6, RAI1, VCAN, WNT6, DOK7, FAM170B, PPP1R8, PKN2, DDX3X, RGS12, RAP1B, TRIM38, GABRG2, PAPSS2, EDNRB, TLR3, TBX3, PRKAA1, UNC13D, MAVS, NANOS2, PLXNB3, PCDHA5, PSG9, DSC3, KCNE3, RAB35, ISL2, ERC2, SLC4A8, RASSF2, PPP2R3C, DMTN, TGFBR3, KLHL18, MED25, SREBF1, RPL11, ERAP1, DDX4, EIF2AK4, SLC38A2, NUP98, SDAD1, SIRT1, IMPDH2, TADA2B, MLH1, TSHZ1, FZD3, TMEM126A, PIKFYVE, EPO, LRRK2, DYRK3, RGS2, FMN1, FLT4, TPX2, TRIM14, FZR1, RNF185, MPZL1, LDOC1, KIR2DL1, MARCHF7, HMX1, LCAT, KIFAP3, KCNH1, LRRTM2, PTPN1, HOXD8, MICAL1, SLC12A9, KLHL10, HEYL, TBC1D22B, ZNF488, MEF2C, UIMC1, TAP2, LOXL3, LEP, GRAMD1C, GRIN3A, PARD3B, TIMP4, SPTBN4, TLR1, PRKCE, ENTPD4, MED7, MAP3K12, GTF2H2, NKX2-6, DGKI, MICOS10-NBL1, GLI1, NFKBIZ, MTMR3, MAPK8IP2, ID4, FCRLB, TMEM131L, HESX1, DRG1, GPD1, SPHK2, RRN3, NUP43, NCBP1, MMS19, MILR1, NEUROG2, VPS54, TRIP6, HTR1B, PABPC1, SCAPER, SYT1, USP4, IFNA6, PTK2, FYN, FCRL3, PDGFRA, FCER2, P2RX4, LIAS, NUBPL, LEF1, DFFB, TREM2, NUAK1, TNFSF13B, RABL2B, RARS1, OR8G3, SLC5A5, MYLK4, ECRG4, UBAC2, DRD4, TAF4, LACRT, SLC40A1, NIN

Column: peerj-13-20467-s006.xlsx-c5_go_v2023_2_Hs_symbols-Unnamed_448
Genes (389): NAA20, RTKN2, FCGR2B, JAGN1, MAN1A1, TBC1D13, KIF7, GATA3, HTR2A, PIK3R2, UTS2, NAA15, DTNBP1, DECR1, PPP4R2, LAMTOR1, HSFY2, DYRK3, STK39, SLC2A2, RC3H1, MYOC, SDC1, RBPMS2, KMT2D, RGS4, MRPL1, PPP3CB, DEFB118, GNPDA2, WNT9B, TP53, LRRK2, MFN2, DPF2, MYO3A, PSAP, SEMA3B, TF, VEGFA, IGF2R, PTPN2, MEF2C, FEM1A, TAF4B, SPAST, EIF2B5, PLEKHA8, UBE2G2, OR2C1, GLI2, SERPING1, HGS, SPI1, LSM1, HAUS3, IFT43, SIX5, FCHO2, HS6ST1, SCN1B, MMP3, UNC93B1, TPP1, YTHDF1, SOX18, IRF1, HRH1, MYL11, KCNAB2, INPPL1, KDM1B, SOS1, MED31, SCO2, MEAK7, P2RX7, PTGR1, PTGES3, MTMR4, TANC1, ILF3, FAM209A, PARG, IFNA7, NUP98, PSMB11, TBC1D24, DUSP23, ECSCR, SREBF2, EFNA5, PCNA, RASAL2, PPFIA1, NUAK2, TLR3, TRPM2, USP49, GOT2, ITPR2, TREM2, PINK1, MEN1, IHH, SCML1, GDNF, PPP3CA, EGFR, SLC25A37, MARCHF10, PICK1, NETO1, FXYD3, TINF2, RAPH1, NVL, NOXO1, TMIGD2, TAGLN3, MORF4L2, GAREM1, KCNA2, INS, TBK1, IDO1, PARD6A, ERAP2, NTRK1, TEX19, WBP2, HIPK2, RPL23, PACSIN3, DHCR24, PARP8, FOXO4, DSP, STOX1, KLHL22, SHANK1, MOCOS, ENTPD6, PLA2G12B, MOSPD1, ENPEP, MGA, RGS14, SLC12A2, P2RX1, SCN4A, LOXL4, TUBB3, TNF, NLN, MCUR1, PIAS3, EREG, SEMA3C, SLX1A, SMARCD2, GPI, SLC4A11, TENM1, PSME2, NPPC, LCMT1, HEYL, SPNS2, PDK2, MICAL3, LAMP2, FXR1, SLC7A5, FOXC1, HSPA1B, NHERF1, GRB10, SLC30A3, NEUROG3, SHH, GABRD, ENSA, PSMB7, TSC2, PYDC1, SYBU, RACGAP1, RCC1, PRKG1, EEF2, LAMP1, STARD6, HOPX, ESRRB, SLC13A1, EVL, RAB38, MARF1, TTC8, HEY1, STMN4, ZFP36L1, KIFC1, TICAM2, ZNF703, PTPN12, OR5F1, SYT11, TLR2, RAB10, MAP3K4, SIK1, METTL3, TNFSF14, SLC30A8, PSEN1, TLR4, INTS12, IFNE, NTF3, DSCAM, FZR1, MTURN, SLC25A1, DTYMK, KNSTRN, MED19, UBR5, KRTAP4-12, MAP3K13, NEFH, RRP9, SLFN12, ENG, RIPK2, MDFIC, NIPBL, MTG2, SPATA33, ISG20, LRSAM1, PTER, LGALS9, HMX2, TRIM39, DEFA1, FZD6, MED8, PLXNC1, HCN1, HAX1, RDX, FBXO5, MAD2L1, FRAT1, LIG4, FEM1C, GABRG3, G6PC1, OSBPL6, OR9K2, IGF1R, GZMB, NCBP2, WNT7A, TRIM41, OR8G5, TMA16, PBXIP1, GPRC5A, PAQR8, PRKAA2, DNAJA1, FGFBP1, MAPK11, SPTBN5, TBC1D10C, PTK2B, WASHC5, KCNS2, ERN1, GPR6, SYNPO2L, SLC5A7, TRIM58, PYCARD, DYSF, FOXC2, SLC6A3, STX12, PTCH1, MSI1, PIK3C3, SNX33, HOXD9, DGKK, FCRLB, GRID2, ITGAM, HCAR1, DHX15, DCTN6, OR8B2, EPS15, LILRA5, SLC15A3, CYP1A1, KIF5B, PRAME, TCF7L2, TCIRG1, MARCHF5, ITGA8, IRF3, KCNH2, SLC38A7, PGP, PLXND1, KAT5, LPO, TTC21B, RARG, PKN3, THRSP, KIFC3, FKBP4, WNK2, SLC25A12, NEK4, HSPG2, KIR2DL4, USH1C, MECP2, KIF25, EZHIP, P2RX5, EXOSC5, NCKAP1L, ZNF615, RAC1, RAG1, RB1CC1, HERC5, DDX11, PCLAF, RNF151, SIN3A, GRIP1, PABPC4, NAT10, TGM1, IL4, IL6, SYNCRIP, EEF2K, FGF7, KCNE4, MT1X, PCDHA6, PLA2G1B, GSTM2, SUCLG1, TRIM15, PLCD3, MBP, LGI1, RNF19A, MBIP, PLD1, EPM2AIP1, IL12RB1, LIAS, TMEM97, SOS2, H2AZ1, NR2E1, GP1BA, TADA3, LEP, DNAJC19, SAA1, OR2B3, SLC41A1, RPS6, EMX2, HMGB2, UBE2Q1, FMR1

Column: peerj-13-20467-s006.xlsx-c5_go_v2023_2_Hs_symbols-Unnamed_449
Genes (387): GRM6, HCAR2, DCUN1D3, FOXP1, RARRES2, PTGR2, TENM2, PDCD10, SLC30A9, OR2C3, EDEM1, PTPRZ1, GAL, MAEA, P2RX2, KIR2DS2, UNG, NTRK2, NAGLU, SCRIB, EN1, PTEN, NMRK2, DSCAML1, SLC6A1, ERG28, KIFC2, TRIM5, SLC15A4, GNPNAT1, RAD21, GPT, MLST8, H1-1, KCNH3, EXT1, SLFN13, DEDD2, PKP4, SDC4, NR4A2, MRPL10, TBX21, ZNF629, GAS6, TRAF7, GRN, NCBP3, TBC1D14, PLCG1, MAN1A2, PTCD2, KCNA3, SCN4B, IGFBP3, HTR2B, STMND1, VEGFC, PDLIM4, ITGA9, EGLN1, HMGB3, SLC25A38, HMX3, MBTD1, KAT6A, KCNS3, IMPACT, ERBB2, NEFL, FGFR1, KNL1, PMP22, QARS1, HSPA2, RAC2, LDLRAP1, MDGA1, SEMA3C, FAF1, PLEKHN1, UBE2J1, KIF5C, IKBKB, PPWD1, SPG7, MFSD2A, TANC2, LAMP3, SLC7A8, SARM1, PARN, HIRA, PAFAH1B1, MYRIP, ESM1, GP1BB, OSBPL7, DOLK, TNFAIP3, LYNX1, JAK1, KRTAP4-16, PAX6, FOXJ1, PCID2, SRI, MAPK11, MSTN, FAM209B, OR2B6, INS, LGR6, NUMB, GLI3, IQCF1, TIGIT, SPG11, TSPAN1, FCHSD1, SLC30A4, DTX3L, WNT7B, HGSNAT, NPR1, GPS2, KDM2B, SLC46A1, OR8B3, RARS1, MTHFD2L, SYN1, DUSP18, HOXA1, TBC1D25, TAB2, HTT, PHGDH, GPAM, PIK3R3, EGF, LIN9, GSTM4, PSMB8, LAMTOR2, PARD6B, PPFIA2, RPS6KA2, UBE2Q2, SLC13A2, NAA25, SCML2, SLC5A8, SCN2B, WRAP53, PTGER4, STX6, YAP1, KIRREL1, RC3H2, JAK2, TUBB4A, LMO4, RNF19B, FGF2, LYPD1, TAF5, LGALS9, PABPN1L, IFNG, HEY2, TREX1, SLFN14, DST, TRPM4, EPN2, SYT1, OSGEP, PIF1, RDH10, TGFA, DPF3, SLX1B, LCP1, ENTR1, FRAT2, UCN3, MOCS1, ITCH, MARK2, ITGA1, TPD52, NXF1, FKBP8, IFI16, MYL2, GAA, MDM2, SKIL, MVP, IRF3, GRB14, MERTK, ECM1, OBSCN, DHX16, PTH, FNIP1, LILRB4, KNTC1, TAOK2, THAP1, SNX9, HRH2, LY75, PRAM1, EIF2S1, OR8H1, ESRRG, TLR3, TWIST1, NPC1, FRG1, FER, HCRT, IKBKE, PIK3R1, GABRP, MITF, MAPK13, NEURL1, SLC31A1, TAF10, TLR5, FGF8, P2RX6, SGCD, RPL5, STAT5B, TTC8, RUBCN, GATA6, IFT46, LTC4S, DEFB119, IL12RB2, MED20, YWHAH, PTN, PLPP3, MAS1, TCIRG1, SOX8, SPP2, MYO3B, TBKBP1, RECQL5, PRKN, RIPK3, MICA, PRAMEF6, VEGFB, SMARCD3, USP26, PLXND1, EEF2K, INTS13, ROBO3, SIRT1, SP1, SLC9D1, RNF152, FXR2, PITRM1, MED1, NBN, VIRMA, HES1, MELTF, LPAR1, DEFA1B, HBEGF, KLHL17, FBXO6, PRKCA, CYP1A2, IAPP, SLC25A13, GPR61, NKX2-1, MMP8, WASHC1, TNF, RGS16, TRIP11, HPN, ENTPD7, FZD9, FOXD1, H2AZ2, TNFSF18, SUCLG2, IL6, RCE1, ZFP36L2, HHEX, PTGFR, KCNIP1, NFAT5, TRIM21, RCC2, RAB11A, PSME3, EXOSC8, SIRPA, TRIM45, ITGB1, MEFV, SHANK2, WNK3, PCM1, LGMN, PIK3CA, SUFU, GABRE, RRS1, SUV39H1, FCMR, PLEC, OLA1, RARA, RAP1GDS1, SLC12A3, PLA2G15, PARK7, PTPN22, DVL1, IFNA8, GFAP, ENPP1, SOS2, MSC, MPHOSPH10, TREM2, ESR2, DGKQ, SRF, KMT2E, HSPD1, PCDHA7, WDR77, TIPRL, OR9Q1, SRC, P2RY1, MT2A, NCR3, KCNE5, TIMP1, PPP3CC, DHRS2, SLC3A2, TRIM54, THY1, SYT17, ILRUN, DNAJC1, PTPRC, MTMR6, TLR4, FXYD4, HAUS4, SIN3A, EFNA5, DZANK1, PYDC1, MIDN, MARCHF11, MAP3K20, TMPO, RAB3A, SEMA3D, RICTOR, MAP3K5, KIF9, MEF2C, HSBP1

Column: peerj-13-20467-s006.xlsx-c5_go_v2023_2_Hs_symbols-Unnamed_450
Genes (385): KIF6, IKZF1, PDXK, HRAS, MICB, SLC4A10, VAMP2, IL6R, TAF5L, TIMP2, MED21, ID1, GABRG1, MPHOSPH6, MEAK7, ERBB3, OR8B4, THBS1, SLX4, JAK2, KMT5A, TMCC1, SLC39A10, RARB, SCN5A, SLC35D4, SUOX, RAD50, SMARCE1, MT3, PTCH1, PTX3, MFHAS1, MMP9, DSTN, P2RX7, WEE2, PARP11, EN2, SDC4, GRB2, TFF2, HEYL, RAB3B, HEXIM1, PIBF1, SULF1, KIRREL2, DEFB121, H2BC1, PTP4A1, SVIL, TUBB4B, ETS1, KAT6B, OCIAD1, ZC3H12A, SPP1, IRF5, FEM1B, PNPT1, KCNJ3, EFTUD2, ZFYVE19, TRMT112, RECK, LAMTOR3, JARID2, KCNV1, HMGN2, POFUT3, SPIRE1, TRAF3IP2, PLEKHG5, HYDIN, FGF9, ENY2, TLR4, HIF1A, NEGR1, OR8H2, IFT52, RNF157, DOLPP1, SLC34A1, TRIM58, MIF, GBA1, SHANK3, FAF2, PODXL, SRC, UBA1, SOX9, SSH1, SLFN14, PSMB9, GPAT4, PTTG1IP, INSR, STOML1, ITGAV, FOXD2, TULP3, DGKZ, LYAR, RAPGEF4, FOXL2, OR2D2, UBQLN1, PRXL2C, LDB1, IFIH1, PALS1, MAN1B1, USP29, VSTM5, TSG101, SOD1, DEFB1, RNF217, SGCG, INPP5F, FLNA, RDX, HTR2C, SCN3B, PLN, KIFAP3, OR9Q2, GFI1B, GLIPR2, SLC8B1, TAX1BP3, PCDHA8, GSC, SZT2, SYT9, TRPV4, NAPEPLD, LAMP5, SLC6A11, SCML4, RIMS1, REN, OSGEPL1, MARCHF2, NAA30, MAP3K7, TMBIM1, ENPP2, MGRN1, HNF1A, IFNB1, KIFC3, NXT1, HERC1, SIRT2, CYP1B1, MTLN, HCLS1, TLR6, PSME3IP1, NKX2-2, VPS54, PLA2G2A, GABRQ, SEMA3D, HAP1, MCM3, KRTAP4-2, LEP, DEF8, SPATA13, PIK3CA, ERC1, PRDM1, EGFR, ZDHHC15, DVL1, KRT1, FBXO7, PKD1, TCTA, NUCLEOLIN, ITGAM, SYN3, MAEL, HOXA11, PRKCB, RPS27L, PLXNB2, ERGIC1, LOX, RAC3, IL13, DHX33, ESR2, NOG, DDB1, HSCB, FHIT, NCAPD2, EIF4G1, IFNK, TFAP2B, TBC1D26, SLC25A14, TARDBP, FOXP3, MAPK14, MOCS2, ITGAD, FNIP2, RARS2, FCHSD2, RSL1D1, TNFSF4, IKBKG, MTMR7, PTK2, KRT19, SCARB1, SLC6A4, WNT8A, NCR3LG1, LGR4, SP7, TBC1D15, STAM, FSD1, SLC8A1, FERMT1, RIPK4, PCNA, EXOSC9, FGR, ZNF639, ORC1, LTBP2, HCAR3, PARD6G, SLC13A3, PPP1CA, HRH3, PTK2B, TMX4, GALP, FES, MMD, PACSIN3, TIPE2, DIABLO, TRIM71, KCNH4, ROBO4, SLC19A2, SMPD1, PDCD4, IL15RA, MCF2, LYPLA1, SCAI, SLC30A5, GSTP1, NTRK3, JUP, RPS7, METTL3, UNC13B, SYT2, PTH1R, RELL1, EDEM2, MAOA, RAB11FIP3, MIXL1, KCNA4, N4BP2, LIAS, IQGAP1, ECT2, GPX1, KDM3A, GP5, HIVEP1, TRIM72, REXO4, RGS17, PLA2G1B, MSX1, SDCBP, GPR62, TJP1, NPR2, RAD21L1, DSG1, ZEB1, LONP1, OXSR1, MAST2, SSTR5, GABARAP, DZIP1, ING2, NFATC1, HAUS5, TAB3, TNIP1, HIP1, KCNF1, FAM50A, PIK3CB, FXYD1, PTGR3, OR5H1, EPO, ETV2, KLHL22, THBS2, LHFPL5, GNPTAB, EGLN3, TRIB1, PARP1, SIRT1, WBP11, PQBP1, WNK4, PRAMEF9, RB1, FADD, FXYD5, DVL2, OR2B8, MYL6, GABBR1, SIRPB1, SEMA3E, OSBPL9, GPT2, MDK, EEFSEC, NFATC2, DUSP21, SLC25A39, UBE2QL1, PILRB, TRIM56, PMEPA1, GATA1, TERF1, PLK4, INTS14, TIRAP, NAXE, MRPL11, PPP3R1, GSG1, SLC25A16, NEUROD2, PTPN6, WASHC2A, TAF12, KIT, METTL21C, IGFBP5, LIPA, P2RX3, HSPA6, MT-ND3, DPM1, NRAP, SLC12A4, LYPD6, NPC1L1, DNAJC13, MED28, TRIM22, TXLNG, PITX3, P2RY11, PYDC2, MEN1, STX7

Column: peerj-13-20467-s006.xlsx-c5_go_v2023_2_Hs_symbols-Unnamed_451
Genes (388): THPO, RARG, HDAC2, PDCD2, SPINK1, PLA2G2A, SMPD3, KCNA5, SLC4A8, MARCHF3, NFATC4, PDCD10, SEC13, ERGIC1, TEK, MAN1C1, LUM, NELFE, TRIM72, GUCY2C, SDK1, RAB11FIP4, PTPN1, MCRS1, DEFB123, KAT7, KCNH5, TESK1, TFR2, SLC34A2, FXYD6, HS2ST1, FRS2, RFPL1, TTL, UBQLN2, F11R, PDGFA, GPR63, PATZ1, GABRG2, INPP5J, TRIM24, PNLDC1, SEMA3E, HAS3, PTK6, SEC16A, SHB, USP36, PLP1, TNIP2, SLC6A12, FAM9A, PRMT1, HTT, SUPV3L1, PIK3R1, HACD1, MEIS1, MAPK9, LOXL3, FOXD3, DPAGT1, ERGIC2, DPM2, SLC25A18, MSX2, TBC1D2B, DDX17, NCAPD3, PCNT, LAMTOR1, KIZ, TLR9, KDM5B, THBS4, RRP1B, KRTAP4-3, IKZF3, MED22, NAA35, EZH1, ZFP36L1, NF1, TAF6, MMD2, SYNE1, FGFR1, STOML2, USP37, OR8B8, PYCARD, GATA2, MTOR, H2BC10, GAPVD1, TLR7, MICU1, NECTIN2, NEURL1, SLC25A25, PXDN, RAB3C, HP, TRIM6, ITGAE, LILRA2, HIF1AN, KIF7, PCDHA9, MKX, EPRS1, MYOCD, ETV4, MED1, TRIM11, SLC8A2, RALB, PSMD14, SLIRP, NPC2, GNPTG, PIK3CD, TUBB6, DYNC1LI1, GTF2I, MAP4K2, FNTA, SSH2, SGCZ, SQSTM1, SP1, TNFRSF13C, DTNBP1, OR5H14, MFSD1, MIB1, PDXP, ELAPOR1, P2RY12, TBC1D16, EGFR, DNAJC27, NAXE, OR2D3, TRAF6, PTTG1, ENAH, FFAR2, MASTL, FITM2, SEMA3F, PARP3, UBA52, DHX36, WNT4, HYLS1, ZNF16, DVL3, JHY, TBC1D5, STOM, LZTS1, PAFAH1B2, RET, PLOD3, FAM13A, DICER1, OXSM, KDR, DDIAS, TAFAZZIN, MAP4K1, ITGB1, GOLGA4, DUT, FXR1, TRMT2B, NKX2-6, PDE4A, EOMES, WASF3, KLHL6, TACR1, IKZF2, SLC22A14, TIAM1, GRB7, NT5E, WNT8B, GABRR1, JAK1, PIP4K2A, SYT3, PTK2B, MFN2, LYN, HRH4, SLC25A4, MFAP3, GP9, FASTKD4, SCN7A, FSHR, FAF1, ENPP3, HOXA13, NUCLEOLIN, HIP1R, NFATC2, LCN2, OR8H3, UBXN7, TLR5, IQGAP2, GHRL, GABARAPL1, LDB2, RPS3, RALA, PARP10, KCNV2, ZDHHC15, TIMP3, PSEN1, PTK7, ARK2C, IFNG, TRPV1, WBP4, HEXIM2, HSD17B2, DZIP1L, EP300, RGS18, SLC9B2, IL6ST, WWP2, MMRN2, MAG, RFX4, DGAT1, SIX1, EFL1, RAD50, SPTBN4, JAK3, FLCN, SIRPG, MAPKAP1, LHX1, TRIOBP, VAMP3, RBFOX2, MT3, MEGF10, IFT57, PLXND1, HEXA, RTCB, PKLR, MOCS3, PKIA, LOX, IL13RA1, GBP2, ODAM, RGN, KIRREL3, RNF31, GABBR2, SRD5A1, OCIAD2, RPL14, IRF7, DSG2, HGF, NKX2-5, PTEN, DEFB103A, EDEM3, SWAP70, INTS15, TGFB1, SET, ERBB4, TNKS, MYL6B, DGUOK, KCNG1, SYNE4, PSME4, TAF2, OR2C1, SMARCA2, PYDC5, NOS1, SCARF1, PRICKLE1, SOX30, ID2, NADK, RASL10B, SLC12A5, EDA, FYN, IFNL1, SLC9A1, TLR4, P2RX4, GPX1, PKP2, KIFBP, SIRT2, SLC9C1, KANK2, RBBP4, LEPROT, RELL2, SUN2, LOXL2, ORC4, TMBIM6, FUZ, PRDX2, EGR1, ZNF658, CYP24A1, HCRT, GRAMD4, PLAAT3, TMEM135, MRPL12, PPP3R2, PARP11, HNF1B, IGSF10, LZTFL1, KRT8, SLC39A6, NRCAM, KLHL40, STAP1, POLDIP2, EXOC3L1, MT4, TOMM20, WASHC2C, MCU, MILR1, RNASEL, INHA, KRT10, PTPN2, SLC30A6, MPHOSPH8, P2RY1, IMMP1L, SLC13A4, FBXW11, HSPB1, SPRY1, PPP1CC, POU3F2, POMGNT1, HAUS6, YY1, HJV, MAOB, SMOC2, TNFSF9, LGR5, PRDX6, OBSCN, UNCX, PTPRC, FFAR4, RIMS2, ZFYVE27, SCN4A, IFNE, FLOT1, PAK1, UBE2R2, TSC2, KNL1, INSRR

Column: peerj-13-20467-s006.xlsx-c5_go_v2023_2_Hs_symbols-Unnamed_452
Genes (381): MICU2, MAPK1, GPAM, SEMA3G, NEDD1, VAMP2, NADK2, ZC3H12A, SYNGAP1, PML, FZD1, HHEX, MRPL13, RFWD3, TICAM2, IFNG, GRB10, PTS, FGA, TRIM9, MTOR, TPM1, RAB35, MYL9, MFSD12, MED23, IQSEC1, NOTCH1, PIK3CG, MEAF6, DDX18, JAK2, SGK1, XCL1, FER1L5, NFATC3, ZFAND2A, NAA38, NAIP, PLPP4, EEF1AKMT4-ECE2, TAF6L, GARNL3, PRKACA, HS3ST3A1, EGLN1, PAX5, SRF, JAM3, TLR2, LPIN1, RNF166, NRDC, WASHC3, NCAPG, SPACA1, TBC1D7, MLX, UBR3, SLC27A2, SLC25A22, EHD4, TAF4, HAUS7, PLA2G10, KIFC1, GHSR, SYNDIG1, SLC12A6, MRI1, PSMF1, SLC25A40, PDCD5, HCK, PLPP7, KIF9, TUBB8, GRM5, KLK3, FFAR3, TNIP3, PTPN11, UBE2S, TUBB2B, ERGIC3, KCNH6, SLC22A16, RASAL1, HIF3A, SHC1, DHCR7, GPD1L, PIP4K2B, SLC24A4, KLHL12, ETV5, PATJ, WNT9A, STON1, MAGEA3, MTA1, KIT, FBXW5, DEFB124, P2RY2, MPC2, MIB2, INTS9, NDNF, MTX1, SETD7, POLG2, HPX, HVCN1, STRA6, USP44, DNAJC5, RBM4, HHIP, LGALS3, GABRA1, MANBA, TMED2, TMEM106A, PRELID1, H2BC11, TGM2, FTMT, TRMT61B, KRT12, IFNW1, NKAP, SDK2, DIDO1, MGARP, RND2, LYST, RHBDD1, SYDE1, OR2F1, GABARAPL2, TLR6, SLC30A7, EPB41L5, L3MBTL3, ENC1, NEUROD2, PAIP1, DVL1, NEK7, P2RY1, MARCHF4, LHX2, IFNGR1, GPR65, OR2C3, SCRIB, MVD, EDA2R, LPCAT3, SNCA, HSPB2, PDGFB, HEXB, VANGL2, WDR62, WDR77, DYNC2H1, PRKCE, MELTF, FAM13B, EP300, MTLN, NUDT14, SSH3, SLCO1B1, RAD51, ERBB2, TNKS2, PECAM1, MEIS2, ITGB1BP1, TCERG1, SLC6A13, LAMTOR2, TAL1, PNPT1, KCNG2, UBXN6, FGFR2, TREM2, KAT2A, SP100, FLRT1, ELAVL4, ROCK1, HCRTR1, PDE3B, FOXL2, SRD5A2, KRTAP4-4, HMBOX1, HOXA3, LRG1, HDAC3, MLH1, DYSF, GATA6, TGFB2, NFATC4, SCN4B, SREBF1, MEPCE, LHCGR, MFNG, MBD2, INSM1, LZTS2, MDK, ERFE, SLC46A2, PNOC, QPCT, FOXE1, E2F1, IKZF4, GBP5, TBC1D3, PPP1R9A, IL13RA2, GUCY2D, PYHIN1, KRT9, NKX2-6, GABRR2, NR1H3, DEFB103B, EFTUD2, HAND1, TLR8, PRKCI, DDIT3, INHBA, DYNLL1, MPEG1, HSD11B2, FLNA, SIX1, GNS, TLR9, RTRAF, TUBA1A, PARP16, TFRC, MAPKAPK2, INTS2, TIMP4, SYT4, PA2G4, RPS6KA1, WT1, EIF2AK3, TBC1D17, PKIG, NLGN4X, PLA2G2C, OR8D1, PTTG2, F2, SEH1L, STX1A, OR8I2, OPRD1, LZTS3, UHRF2, RNF41, FXR2, TRIM25, KNSTRN, ZNF296, NFRKB, SRC, PAK2, RPL15, HNF4A, SPRY2, PTK7, FRZB, RYBP, P2RX7, DHX58, RBBP8, TIE1, ZNF207, TRIM62, TNF, OLR1, ERGIC2, RIDA, TFPT, ENPP4, JRKL, PCDHAC1, PSMD7, IFT74, SMG1, TTPA, CYP26A1, EXOC4, TARS2, PTPN22, PLCG2, OGG1, SEMA3F, POU4F2, SMAD7, ID4, EZH2, FYCO1, GPX4, SEC16B, SIT1, TAX1BP1, IFT122, MDH1, RBP4, RGMA, SMPD3, DPEP1, KHDRBS1, SCN8A, HLA-A, PYCARD, TRIP4, PYCR1, MAPT, TRIM21, IKZF3, OR5H15, IL12A, TACSTD2, KCNA6, HTR2B, SLC13A5, HACD2, SMARCA4, DGAT2, PDE4B, DPM3, FAM107A, SLC8A3, TMEM114, VAMP7, ITGAL, KAT8, GRIA1, RGS2, TNFRSF14, MAD2L2, MMP9, ILRUN, IRF8, IMMP2L, RAB3D, PRMT2, GABRG3, PINK1, LILRB1, SLC5A7, UCP2, DSG3, PTAFR, PEX1, PZP, RAP1A, FAM9B, SKP2, SLC34A3, LEFTY2, ZFPM1, SNAP25

Column: peerj-13-20467-s006.xlsx-c5_go_v2023_2_Hs_symbols-Unnamed_453
Genes (383): FGB, FAAP100, TNMD, TJP1, SOD1, SMG5, PDE8A, SSNA1, PTPN6, RAD51C, MED1, GRHPR, RASAL2, IRGM, RBP3, FANCA, MAGEE1, WNT2, TRAF6, PROS1, PDCD6, POU4F2, NKX3-2, EVI2B, PAX6, DHPS, KIF18A, SELENOS, NGDN, SREBF2, SETDB1, GOLGA2, FBXW7, DDX19A, WDR83, IL15RA, NF1, MPP1, SRD5A1, SKP1, FLRT2, TIAM1, DSG4, MAP1A, HSF1, TGFB1, MPO, DPY30, HSPB6, FXN, FGF10, SLC8B1, DDR2, DYNC2I1, PRKCG, INTS3, MDH1B, RIC8A, IFT140, MFF, IQGAP1, KIFC2, ZNF668, TAPT1, P2RY4, MTX2, MRM2, GPR68, OR8D2, DEFB104A, MLXIP, FOXO1, FSHB, SLC6A1, PDGFC, SEMA3G, HCRTR2, VAMP8, EOMES, RAB3GAP1, IDO1, GUCY2F, NAA50, EIF2AK1, RPL23A, GAS6, SLC2A9, DNAJC6, UQCR10, KLHL22, SIX3, HIPK1, EEA1, HLA-B, TMSB4X, EGR1, VAX2, KRTAP4-5, OIP5, NEDD9, FAM9C, RIC3, SLC6A3, RCL1, NAGK, MINAR1, SLC16A1, PANK2, ERGIC3, ITGB3, HIF1A, NCKAP1L, HACD3, ERN1, HS3ST3B1, PINX1, QDPR, SMARCA5, TLR9, PIP4K2C, OR5H2, TMBIM6, TRIM31, TBC1D12, STX4, EFNA1, RAB10, MRPL14, IGF1, PTPN22, SCN5A, PCDHAC2, LARP7, HINFP, TBC1D30, TOMM70, GPER1, RAMP2, POTEE, OR2D2, IMMT, STX12, DHFR, TLR7, KCNG3, NHEJ1, LILRB2, RDX, SYNGR1, ROCK2, MVK, VEGFC, PCGF3, QPCTL, RGMA, UBB, TYMP, TTPAL, REN, RAP2B, KRT8, KCNA7, ZFAND2B, PIK3R1, SLC6A17, NDP, ZFPM2, E4F1, ERLIN1, PABPC1, PLXNA2, TAF5, UCN, GCNT2, LAMTOR3, PRKAR1A, RNF167, YBX2, ITGAM, KAT5, SH3GL2, LILRA5, SPACA3, LHFPL4, TBC1D2, RNF157, MTM1, MYLK2, PARP9, MCM8, LACRT, SPC24, NR1H4, EIF4A2, MECP2, KLRC1, TGFB3, SEMA4A, GRIN1, OSBP, HMG20A, KLF11, MACROH2A1, IFNL1, GABRR3, RNFT1, H2BC12, FMN2, TINF2, IQUB, SYNPO, NME5, QARS1, NFAM1, TUBB8B, METTL3, FYN, GJC2, TSC1, USP47, INAVA, HAUS8, IL16, LYVE1, NOX4, DPEP2, PEX6, IFT80, EPHA5, MICU3, PLXNA3, LGALS3, SLC12A7, HYAL2, KCNH7, SLC14A1, STON2, INHBB, DEFB125, TNF, MID2, RAP1B, LHX3, S100A8, JAK3, OPHN1, TAF9B, NRN1, TRIP12, EDAR, SLC25A23, PRKCE, PLA2G2D, NFATC4, RAB11A, FGFR3, TBL1XR1, ELL3, MED24, HIP1, TRPV4, RNASE2, JMJD6, STIM2, NOCT, PAK3, FASTKD4, YWHAE, GSAP, F2R, PAFAH1B1, WASHC4, HOXA5, EXT1, MPL, MOB1A, DYNC1H1, PTGES3, SLCO1C1, LHCGR, RACGAP1, PDE4DIP, PPFIA2, TBX18, KIFC1, HAND2, NUDT2, POSTN, ZDHHC21, RGS20, TRIM27, SMPDL3B, HRAS, NCAPG2, WNT9B, FZD10, TNFRSF21, HDAC6, SLC30A8, PLK3, SEH1L, TENT2, SPRY3, RARRES2, PLA2G1B, PRKCA, MICA, ZNF655, SCN9A, SEC24B, MAGEA4, HNF4G, MAGEL2, LRP1, KAT2A, DIO3, FOXF1, OR8J1, MEN1, MATN1, MARCHF5, SLC25A41, KRT13, MAPK3, GCH1, MYO1C, EP400, CYP26B1, TOM1L1, KCNIP3, GRB14, ERBB4, TMEM108, TMEM131L, ENPP6, HUS1, TMEM174, LPL, KLK5, IFNGR1, MFSD8, SRF, SAGE1, PEX11A, TRPM2, PTEN, SLC25A31, PLCZ1, SLC35B1, MAPKBP1, EARS2, POLDIP3, FAM20A, EGF, GPC1, UBE2T, RPS6KA2, USF1, GABRP, DHX9, ULK1, SYT11, SCUBE1, MAPK12, IKZF4, PAN2, ZNF365, RGCC, SLA2, LRWD1, PPP1R9B, OR2F2, TAF7, KNTC1, PRMT5, IL10, SPARC, GABRA2, STK39, SNAP23, MTA2, RAB11FIP2, FXYD7

Column: peerj-13-20467-s006.xlsx-c5_go_v2023_2_Hs_symbols-Unnamed_454
Genes (385): POLR2G, SERPINF1, CYP26C1, TMIGD2, IL1A, DR1, FGF12, TENT4A, PDGFD, SLC25A42, YTHDC1, TAF7L, PPP2R1A, UQCRC1, TOM1L2, MALT1, ECH1, KIT, PIK3R2, SLC26A3, HMGA1, LHX4, LIPA, HOMER1, PCLAF, MFSD2B, LGALS3BP, GOLPH3, STC1, PFN2, PPP1R16B, KLRC2, SLAMF1, UBE2U, TMIGD1, MAGED1, SYNPO2, PRKCD, TNK2, DNM1L, FST, EREG, OR2D3, RAD51D, EEF2K, PRMT6, SRD5A2, SEMA4A, MCM9, H2BC12L, HLA-C, JUNB, MAST2, SSBP1, WNT3, SURF4, G3BP1, TNPO3, THBS1, UNC5C, FAAP20, POU4F2, OR8D4, HNF1B, IL17A, PLA2G2C, ZNF830, EIF2AK2, SPRED1, TRIOBP, RELA, DIPK2A, SLC9A1, STX18, S100A9, SPC25, IRAG2, FANCC, RPL24, HIP1R, GABRA3, TBL2, PTK2, SLC1A1, TMC1, HACD4, DPM1, PAN3, TAF5L, PC, MFHAS1, IFT172, FANCA, GPR75, SYT10, HFE, HSP90AA1, RACK1, NPHS1, OSBPL8, TBC1D3B, HAX1, USF2, NGF, MAP10, ITGAV, LILRA4, HYAL1, TRIP4, FGL1, RNASE3, MDH2, LAMTOR4, SLA2, IGF1R, ZFAND6, NRN1L, RIPK2, NFE2, TBX2, NFATC2, LTO1, TLN2, MED10, IL11, PRKCA, PRKD1, KIFC2, RPS6KA3, NOVA1, TRAF3, FAM47E, F2RL1, YWHAH, SCT, MTA3, RNF2, SLC25A25, UBE2B, QRICH1, IFT81, DHRS7B, IGL, SOS1, NNAT, NDUFAB1, RCE1, KCNC2, MBD5, MAPK9, IRS1, HACD1, TSR1, KCTD1, INTS4, OR2G2, IFNA2, PAK6, MED25, GRB7, NEK4, MPO, LRFN5, RBBP6, PRKN, RAB38, RNF6, SETSIP, TIPE3, WWOX, NF2, SDC4, NF1, SHOX2, P2RY6, ECPAS, IBTK, MAPK13, PCDHB1, RECQL, PEX11B, MTX3, UVRAG, WDR19, ROR1, GPM6A, KLK7, HTR2B, MARCHF6, PDZD2, SKI, TM7SF3, TEFM, TNC, SLC12A8, GAST, MESP1, SLCO4A1, OR5H6, NANS, SOD2, KCNAB1, VIL1, DHFR2, RGS3, VAV1, FOXF2, NCAPH, MPPE1, INPP4A, SEPTIN1, STK11, DYNC1LI1, RIF1, GSK3A, GDF6, SMG6, MUC17, GABRQ, WASHC5, EPS15, TUBD1, EP300, FMO1, JCHAIN, HRG, PLA2G2E, TASOR, TBC1D14, PSEN1, LDOC1, DSP, NDFIP1, VPS4A, UCP2, TMEM126A, MOB1B, SEMA4B, HOXA7, SLC4A7, SLC38A1, KIFC3, MYLK3, PPIF, EME1, TSC2, NCCRP1, FGF10, SPRY4, FZD8, HNRNPU, FYN, TP53, SLC15A1, GBA1, RNFT2, TRIM28, RBP3, MGST1, POTEE, SORBS1, PDE3A, LAMP3, MED12, EIF1, SCNN1A, DYNC2I2, DDX19B, LRP2, POTEF, PDGFRB, IFNGR2, PAIP2, P2RX7, KRT14, PARK7, EFNA3, NKX6-1, HIPK2, GFRA1, PCGF5, IGF1, PABPC4, SLC6A2, ERP29, GDF2, ORC3, MLXIPL, MAGI2, KRTAP4-6, DEFB126, TNF, PDCD6IP, FXYD2, TBC1D20, FPR2, ISG15, TULP1, ERLIN2, STXBP4, ELANE, TNFSF11, LIMCH1, TSC1, KCNG4, PYCARD, EDN1, RNF168, ZNF804A, KCNA1, IQSEC1, RAB3GAP2, KCNH8, HDAC1, KLHL4, PTPRC, TSLP, M6PR, RAC1, DIO2, FYTTD1, HSPD1, PLAT, PIP4P2, SMARCAD1, EZH2, TMEM235, TRIM38, RARA, GJD4, GRIN2A, MIER1, GSS, TLR8, NUS1, PML, NIPBL, RABGEF1, LIMS1, RAP2C, MICB, REST, MRO, DEFB104B, PTH, EPB41, ITPKB, TAOK2, SYP, INPP5F, TGFB3, GPER1, EXOSC3, SVIL, FGFR4, INPP5D, KPNB1, SPACA5, MRPL15, FEM1B, RHNO1, SYT5, DDRGK1, FLRT3, PAK4, PLD1, IKZF5, SLC30A9, ENPP7, ZIC1, HEG1, RAP1GAP, RAB7B, EGR2, NR2F2, KLHL24, RAB25, MYO5A, ERMAP, OR8J2, LILRA2, MR1, PLXNB2, SEMA6A, ZNF71

Column: peerj-13-20467-s006.xlsx-c5_go_v2023_2_Hs_symbols-Unnamed_455
Genes (377): TNRC18, RNF123, LAPTM4B, SLC15A2, HOMER2, G6PD, TMIGD2, GSPT1, SELENON, SLC9B2, HACD2, IRS2, KDM1A, TTC8, GSTA1, PRMT3, PEF1, MT-ATP6, TSR2, IFT20, MUL1, TENT4B, MNT, MRC1, TGFBR1, VAC14, TSC1, GREM1, TAF8, RELL2, TMC2, PDGFRA, TRIM31, ESM1, SEMA4B, ERMARD, EPB41L3, EFNB2, PCM1, PPP1R35, SYK, TBXA2R, SEPTIN5, MARCHF2, TNF, KAT2A, ZIC3, UFM1, MDK, FZD5, MYOD1, RAD54B, STAT2, SLC6A3, PTK2B, IFT88, ECT2, TBC1D3C, RAD21, NCOA6, HOXB13, EXOSC6, DDX20, TBC1D21, SFMBT1, MYC, OGA, YWHAQ, IGF2, NCAPH2, MAGOHB, LEP, RNASE6, PPARA, KCNAB2, IL17RC, MARCHF7, HSP90B1, RHOU, H2BC13, MINAR2, HYAL1, TLNRD1, HSPG2, EGF, EHMT2, IL1B, PTPRJ, FOXH1, ERBB2, LHFPL2, POTEI, UBXN2B, INPP5E, PDLIM5, KRAS, MYO15A, SLC31A1, SAP18, PCDHB10, SERPINB3, IFNK, WASL, OR2F1, HOMEZ, UQCRFS1, PAK5, SARS1, FURIN, MACROH2A1, DRC1, RPS7, DDX11, NGFR, DEFB127, RAB3IP, L3MBTL1, HSP90AA1, CYP27A1, DST, F2, GABRR1, FARP2, KLC3, SYT1, GRK2, DNM3, UBE2W, SEMA4C, MIF, TCHP, HLA-DMA, KCNIP1, TRPC4AP, SPDL1, PNLDC1, MIER2, P2RY6, SRC, FGL2, LHX9, NFE2L1, RAMP3, LIMK1, CDC50A, MR1, DMBT1, WAS, ZNF717, MAP1A, TSPAN6, DEFB109B, VPS11, SPG21, ISLR, ITGAX, DPM2, NRP1, MRPL16, GFER, RETN, ZW10, NEK1, EDN3, MKKS, PHF1, MED26, TNFSF13B, SPACA5B, TULP3, ZFYVE16, QKI, KCNA2, GCLC, MAPKAP1, TAF6, LMO4, MIA3, FARP1, TRIM45, GCG, EIF2AK3, TBX20, FANCC, HDAC2, PABPN1, POTEF, DYNC2LI1, MAP2K4, EPB41L2, NKX3-1, FSTL3, SPECC1L, GPAA1, TOP2A, RELN, NFATC4, KRT15, SULF1, ERFE, PARK7, TBC1D17, SLC12A2, TUBE1, GJA1, SLC26A6, WNT3A, HCK, SELP, NDFIP2, SLC25A43, HMGA2, HERC5, G3BP2, SYNPO2L, SLC35D3, VDR, THOC1, WWTR1, OR8J3, FMR1, LILRA5, GLG1, ROR2, HACL1, SLC5A8, INTS5, KMT2E, PCSK4, SLC1A2, SOD3, HLA-G, PTH1R, NOVA2, TRIAP1, OR2G3, RGS4, FYN, VPS4B, ISL1, ID2, WDR77, PDE10A, KRTAP4-8, PLA2G3, PIK3R3, EIF1AD, SLAMF6, LIME1, SLC30A9, MTDH, METTL14, INSM1, MED11, RAP2A, NEK8, INSR, SLC25A33, FAAP24, FGR, ROS1, RAC1, PALM, TCP1, RAPGEF2, MRPL23, USP14, LRP1, STXBP5, PPP1CA, LOC102724560, IL17A, PLAUR, PRKCD, SMG7, STX1A, ECHDC2, REN, ROCK1, EME2, PEX7, SQSTM1, MSH2, TMEM132A, NFKB1, OTP, SREBF1, TNNI3, MOB2, ERO1A, MAPK14, ME1, FGFR2, NODAL, TNFRSF11A, PLEC, SLC12A9, TAB1, SWAP70, HNRNPH3, SLC38A2, SMAD2, INS, GPR78, GPR35, HK2, TLR9, ICAM1, PRMT7, RPL29, WT1, FZR1, KAT5, DHFR, IGF2BP1, IFT54, TSG101, RABGGTA, TUSC2, DYNC1LI2, PRKRIP1, RARB, KCNE1, NPNT, MFN2, MAGI2, STK24, TNFAIP3, RECQL4, PPP3CA, GPM6B, SMARCAL1, KLRC3, RACK1, RALA, PMPCA, MKNK1, LAMTOR5, KLRB1, F2RL2, RBP4, PLA2G2F, PLEKHH2, ITGA4, LRP5, NR3C1, FGF2, KIRREL1, GABRA4, MAVS, EMP2, GDF9, FEN1, RNF169, FLT1, OR8G1, PSEN2, YTHDC2, PIF1, PC, IFNB1, NKX6-2, LITAF, SH3PXD2B, RIPK1, HLA-DRA, SCNN1B, TERT, DHRS7C, JAK2, PRKG2, HIF1A, RNF207, OSM, MEF2C, DKK1, KCNH1

Column: peerj-13-20467-s006.xlsx-c5_go_v2023_2_Hs_symbols-Unnamed_456
Genes (380): INSM2, ROCK2, PMS1, POTEI, TNFAIP3, GSPT2, MAPK1, RELN, KAT5, TOR1A, PPP1R15A, NHERF1, WAC, DIAPH1, SRSF4, GABARAP, PACSIN1, MINK1, WIF1, ERBIN, NFKBIA, HIP1, KCNIP2, TMF1, PTPN23, FZD9, SMAD4, PLA2G3, ZWILCH, GPR82, SLC4A1, TNIK, REN, IFNG, PAF1, PARL, POTEJ, MRGPRX2, SERPINA1, PALMD, GLI1, LFNG, NR3C2, PARP1, MEA1, SMG8, MYO19, OGT, KCNA3, OR5I1, TOP2B, ME2, DEFB128, MINAR1, EPHA10, FARP2, FGF20, SCNN1D, TNFRSF19, TTC36, MXD1, LIPG, OR8K1, TBX3, TUBG1, ISL2, NFIA, LPAR1, SMARCB1, HYAL2, RBPJ, IL17F, NDC80, SRF, PRPF19, VAMP1, TYRO3, FSTL4, SLC15A3, KLHDC3, SLC1A3, RIPK2, HMGB1, TBC1D3D, GPAM, KLRC1, TRAF3IP2, HCLS1, MEGF8, PIK3R4, FGR, MRPL17, WTAP, PPT1, TBC1D22A, HMGA2, TAF6L, MARCHF6, HOXB3, GPR21, VAV1, LIF, MAPRE3, LAPTM5, IFNL1, XIAP, PGRMC1, FARSA, GPHRA, LRRC19, TMED10, PLK1, SLC25A4, VPS28, SEMA4C, IL1A, MIOS, ECHDC3, SYT11, SPPL3, NOG, G6PD, KCNH2, RNASEH1, PPP2R5B, MARCHF8, LIMK2, PPP3CB, INTS1, STMP1, LILRA3, MRPL40, TAF9, IHH, ID3, GCN1, SLC25A45, PTK2B, PSENEN, RAB27A, DYNLT1, DHX15, IGFBP3, UBE2Z, RAD9A, FN1, GABRR2, GDNF, FANCD2, DOC2A, GFI1, MFSD1, DROSHA, SMAD2, F2R, SLAMF7, RAP2A, LHPP, REST, GREM2, RAE1, KLC1, GDI1, NEDD4, ERMP1, LMO3, HES1, SETD3, GABRA1, RFX3, TWF1, KRT16, CYP27B1, NSRP1, NFE2L2, FILIP1, DKKL1, PAK6, KRTAP4-9, FIZ1, THY1, STK25, TFIP11, RPS6KA1, PRKCQ, DEFB110, IRS4, MSH6, RINT1, EVC, FAM111A, PDGFRB, LATS1, TRIM32, MAD2L2, GUCA1ANB-GUCA1A, TENM1, IST1, F7, INTS6, RASGRP1, EIF2AK4, DDX21, KCNJ8, TMEM63B, DNAJC3, HADH, TACC3, JCAD, OR2G6, TAB2, RUNX1, HDAC5, GSTM1, IFT22, YTHDF2, ZNF721, SARS2, THBS2, PRMT8, SHH, OR2F2, TFAM, ZIC1, WNT5A, HACD3, PRMT5, KRIT1, NRP2, MAP2K5, SPACA6, SPTBN2, PLCB1, MED12, MBP, KLRC4, P2RX7, TNF, MS4A1, EIF1AX, FZD1, POFUT1, RECQL5, ROS1, PPARD, ITGB1, PCNT, TNFRSF11A, RNF139, HLA-G, IGBP1, SRC, MKNK2, HMCN1, UNC119, MAPK3, ERN1, PIBF1, DYNLL1, ROCK1, MYO18A, UCHL1, SNCA, INPPL1, HM13, PCCA, PEX5, TEAD1, TRIB1, HOXA1, PMPCB, DPM3, TRIM65, PABIR1, NPC1L1, MAP1B, PLA2G4A, EIF2B1, NKX6-3, SLC1A1, NEK10, HOXA11, UBR3, TNFSF14, GJA10, HTR1B, KNCN, KDM1B, RNF170, FXR1, TACR1, STX1B, PRNP, HSPA5, NADK, MOB3A, KCNAB3, IGF2BP2, TSPO, TYK2, ESCO2, EGLN3, RAD54L, WDR1, SLC6A6, EEF1E1, SLC38A3, RBP4, LIN7A, PDE1A, MAP1A, RAC2, MZB1, SLC6A4, LAPTM4A, TIPE2, SAV1, GRM5, SULF2, KCNJ11, DTX1, NLGN1, RABL3, RB1, TBC1D25, MNX1, TTBK1, NONO, SEMA4D, RGS5, RPL34, TMC3, SLC13A3, IL1R1, H2BC14, PLEKHF1, STXBP5L, EPCAM, HOMER3, IPO5, SPHK1, MT-ATP8, SLC26A8, RAB40A, NR1D2, FLT4, SLC31A2, FES, RAN, PCDHB11, TRAPPC2B, TFEB, EGF, TSR3, PCYT1B, HSPA1A, MED27, EEF1AKMT3, LUZP1, MGARP, RAP2B, SESN1, GABRA5, MKS1, SFMBT2, PEBP1, RABGGTB, FOXF2, VHL, FGF9, TNR, HLA-DMB, ZNF568, SGO1, FOXI1, MEAF6, ITIH4, EMSY, EZH2, SYT7
